Paper: PMC5002494
Gene lists read by software from the paper's tables and supplementary files (Rummagene). Names were converted to human gene symbols, whatever the organism studied; row order is not kept.

Column: BMRI2016-8209453.nxml--Gene
Caption: **Table 2**  Probes and corresponding genes identified by the LASSO and MCP methods with FDR at α = 0.01 for association with the prostate cancer metastases. The Adj. p is based on the marginally adjusted p values by the BH-FDR methodRAB25CAMK2N1LOC728875AN07FTH1RPL7AMKI67MALAT1MYBPC1TMP0UBE2CDID01
Genes (7): CAMK2N1, FTH1, MKI67, MYBPC1, RAB25, RPL7A, UBE2C
